Paper: PMC11384662
Gene lists read by software from the paper's tables and supplementary files (Rummagene). Names were converted to human gene symbols, whatever the organism studied; row order is not kept.

Column: 41598_2024_Article_71499.nxml-Table_1-Antibody
Genes (9): SELL FCGR1A PTPRC CD101 CD14 CD274 IL3RA IL5RA MME
